Paper: PMC10321094 (part 14 of 15)
Gene lists read by software from the paper's tables and supplementary files (Rummagene). Names were converted to human gene symbols, whatever the organism studied; row order is not kept.

Column: final_pnc_supptables_bhad142.xlsx-Table_S14-Unnamed_222
Caption: HumanHap550 Genotyping BeadChip v1.1, Illumina HumanHap550 Genotyping BeadChip v3, and the Affymetrix AxiomExpress platform (**Supplementary Table 1**)  Click here for additional data file
Genes (94): SLC38A1, GABRB2, TNPO3, SOX10, VPS13D, MAST1, SNRPN, TRAK1, EXOSC8, KIF1C, FTL, APC, RNASET2, XPC, HTRA1, LRATD1, GABRG2, SASS6, CISD2, PRKAR1B, TIMM50, TPPP, MTHFR, AR, CSTB, HESX1, SETD2, BUB1, PLK4, MTHFS, SZT2, PDE8B, TTI2, GABBR2, ARID2, DNAJC5, PEX26, CCND2, BRCA2, CDH23, CASK, GPAA1, ATP7B, SMARCB1, BCKDHB, SLX4, DHX30, GABBR1, POMGNT1, APOL2, OSGEP, SORL1, ATP6AP2, SLC1A4, RASGRP1, IL33, SETX, NAXD, FKBP10, NAGS, MSH2, EIF4EBP2, USP8, SRSF3, TRAPPC2L, MAST4, MCOLN1, MFSD8, BCAP31, CSMD2, ADD2, DESI2, CARHSP1, ALG9, PEX3, FLVCR2, NOTCH1, DAB2, SMO, STX16, SPRY4, FBXO5, KCNT2, FARS2, RC3H1, ASXL3, VMA22, CDK13, GAD1, EBP, PAH, NECAP1, CADM1, MTFMT

Column: final_pnc_supptables_bhad142.xlsx-Table_S14-Unnamed_223
Caption: HumanHap550 Genotyping BeadChip v1.1, Illumina HumanHap550 Genotyping BeadChip v3, and the Affymetrix AxiomExpress platform (**Supplementary Table 1**)  Click here for additional data file
Genes (99): CHD7, PSAP, ARL3, TRIM37, LDHB, SKI, FOXP1, ZBTB11, UFM1, ITPRID2, CDK5RAP2, NDUFAF6, SASS6, MLEC, SLC1A2, EEF1A2, SOX10, ANKHD1, STAMBP, XKR7, CCND1, MRPS14, TTI2, SLC25A1, NDUFAF2, PHACTR1, PNPO, CA2, HCRT, MTFMT, GAS2L3, STAG3, POMT1, CRX, MTRR, CNTNAP2, NDUFS4, TK2, SETBP1, OSGEP, WBP4, SMOC1, BBS2, GABRB3, STON2, SORL1, EIF2S3, MPDZ, CADM2, EIF4G3, PAH, NT5C2, MYF6, IL6ST, ARHGAP26, NDUFS7, PORCN, BUB1B, ZIC3, CCNT2, CDK10, HESX1, TBL2, SLC13A5, ARF1, FANCL, MYLK, PDE8B, ZHX1, FIGN, ATP6V0E1, GABBR2, UNC80, THAP1, TLR4, MLH3, DIAPH3, MRPS34, RBPJ, DAD1, TMEM107, ZNF335, EIF4G1, RNASEH2A, AMFR, DAO, SYNJ1, VPS11, KDM1A, CDK13, ARG1, CEP152, APPBP2, GON4L, SLC20A2, APP, CEP290, CDK2AP1, HSD17B10

Column: final_pnc_supptables_bhad142.xlsx-Table_S14-Unnamed_224
Caption: HumanHap550 Genotyping BeadChip v1.1, Illumina HumanHap550 Genotyping BeadChip v3, and the Affymetrix AxiomExpress platform (**Supplementary Table 1**)  Click here for additional data file
Genes (93): UQCRQ, GLO1, GDI2, GIGYF2, STARD4, TBK1, B4GALNT1, ATR, ALDH7A1, BCL2, PLEKHG2, TREM2, AK5, PRDX1, GABRB1, TARS2, PPP1CB, PRNP, FXN, CYFIP2, EIF4G3, ARHGAP29, NF2, RFXANK, MED10, FOXM1, LGALS3BP, SMARCC2, EPG5, TSEN2, SCARB2, MTMR2, IRF2, CTNS, SLC2A1, GABRA3, CA4, SMAD3, RNASEH2A, FAS, IQCB1, H3-5, WDR73, FASTKD2, CREBBP, CNTNAP2, SLX4, PRKDC, CILK1, CEP63, NDUFS4, APP, NDUFA11, CLTC, SLCO2A1, FGF17, ATP6V1A, ANKS1B, RNF170, FLCN, MSN, GPAA1, PRKCG, COQ4, GABRD, TPK1, CEP290, PCDHA7, ZSWIM6, LYRM7, TAF8, XRCC4, NDUFAF4, BBS4, ARF1, NUP133, DLL4, SHANK3, ATP6V1E1, CNTNAP1, CDON, NFASC, AAAS, RAC1, B2M, EPN2, MTCL2, TADA1, OTUD6B, SUFU, ZBTB20, CADM3, DECR1

Column: final_pnc_supptables_bhad142.xlsx-Table_S14-Unnamed_225
Caption: HumanHap550 Genotyping BeadChip v1.1, Illumina HumanHap550 Genotyping BeadChip v3, and the Affymetrix AxiomExpress platform (**Supplementary Table 1**)  Click here for additional data file
Genes (100): CDK10, SLC13A5, FLVCR2, CNTNAP1, SMARCB1, COPZ1, ECM1, TGIF1, FKRP, DLGAP5, MORC2, SETX, NFATC3, EBP, NUS1, DLC1, GABRB3, XRCC1, APLP1, CRYAB, SORL1, SMARCC2, HNRNPA3, FTL, SLC2A3, ANKRD11, MACF1, IBA57, ST3GAL3, MT2A, SPATA13, SOX10, IGHMBP2, AP3B2, LARGE1, CADPS, NDUFS8, ARHGDIB, CASK, SMO, GABRB2, PRKAR1A, EEF1A2, MRC2, CTC1, PDE8B, PRNP, ARSA, RPL31, FUS, CTSF, SLC6A8, ZFHX3, AFG2A, B4GALT1, CHMP2B, LYRM7, ASXL3, TMEM107, NUBPL, STRN, YWHAE, TUBGCP6, ASL, ARX, SMPD1, AASS, PNP, ST3GAL5, CEP83, WWOX, ELF2, ATRX, LHFPL6, COX15, DCAF8, CNPY3, GTF2F2, ITGA6, ASNS, CORO1C, TOE1, SLC3A1, ALDH7A1, TCERG1, CTNNA2, MPDZ, GABBR2, FGF17, NDN, GABPB1, PTPN22, TIMM50, POLR3B, FTSJ1, AMER3, GALC, ARL4C, AP1S2, PTPRS

Column: final_pnc_supptables_bhad142.xlsx-Table_S14-Unnamed_226
Caption: HumanHap550 Genotyping BeadChip v1.1, Illumina HumanHap550 Genotyping BeadChip v3, and the Affymetrix AxiomExpress platform (**Supplementary Table 1**)  Click here for additional data file
Genes (99): HSPA4, CORO2B, CALM1, STIL, ARL4D, MFSD8, BAG3, UFM1, FANCM, FGFRL1, PRPS1, CRADD, ITM2B, NACC1, EHMT1, CTNND1, TTC19, ARX, MSH6, MYF6, TBCK, AMPH, FRMPD4, TIMELESS, DNA2, WFS1, NKX6-2, YWHAG, CDK5RAP2, SQSTM1, TCF7L1, TP53BP1, ZSWIM6, ARPC1B, CCS, ARSB, CPS1, SETX, GABRB2, COASY, PAK3, GAP43, CEP135, BGN, WWOX, CNPY3, CA8, GAPDH, CEP152, FANCL, MRPS10, EEF1D, DOLK, ZFX, SYT14, MEX3D, MRPS34, PRNP, ERLIN1, PDP1, HSPA9, TGFB3, CEP63, RAB23, GCH1, ANKRD11, ATP13A2, ELOVL6, MVK, SYNE2, SLC6A9, ARG1, ASNS, NBPF14, CYFIP2, DEPDC5, SKI, GTF2IRD1, NDP, MAGI1, LIPT1, POMT1, MYH7, DARS1, EED, SMARCE1, PRDM16, AKAP12, TRAK1, LARGE1, COPS9, ACSF3, APP, MPLKIP, JRK, ERLIN2, CEP41, ARID2, RERE

Column: final_pnc_supptables_bhad142.xlsx-Table_S14-Unnamed_227
Caption: HumanHap550 Genotyping BeadChip v1.1, Illumina HumanHap550 Genotyping BeadChip v3, and the Affymetrix AxiomExpress platform (**Supplementary Table 1**)  Click here for additional data file
Genes (96): NKX6-2, GEN1, ARFGEF1, COL18A1, ARPC2, DOLK, TRMU, NDUFV2, MPC1, NECAP1, MCM3AP, ARMC8, FUCA1, COASY, STAT4, B4GALNT1, MAPK1IP1L, NPC1, PIGV, CUL1, SLC6A9, FRMD4A, RAI1, SLC25A1, RAB3GAP1, CREBRF, BBS12, EFR3A, ARSA, OPA1, ANAPC16, TMEM107, TOP2A, AUTS2, TREM2, LRP6, CCNJ, OSGEP, CERS1, DR1, HTT, TGFB1, LITAF, PRPS1, GALT, SAMHD1, XRCC4, MFSD8, MRPS34, NUBPL, POMT1, TFAP2C, ERBB4, NDUFC1, MTM1, NDP, PTRH2, ZNF160, SLC13A5, SPAST, CALM3, OXR1, NBN, GABRD, PEX26, TIMM50, HSPE1, FLCN, CEP41, TUBB2B, IER3IP1, MYL12A, BCAP31, KIF1C, PRKAR1A, PHF2, CEP152, SETBP1, SLC2A1, SLC25A12, NDUFA1, PSEN1, ITPR2, KIF1A, GAREM1, DHX30, WDR73, SMARCA2, GABRB3, CHCHD10, CACNA1G, ATP1B2, TCF7L2, SLC35A1, ATP6V1A, WDR26

Column: final_pnc_supptables_bhad142.xlsx-Table_S14-Unnamed_228
Caption: HumanHap550 Genotyping BeadChip v1.1, Illumina HumanHap550 Genotyping BeadChip v3, and the Affymetrix AxiomExpress platform (**Supplementary Table 1**)  Click here for additional data file
Genes (95): SMARCE1, NDUFS8, YME1L1, RPL29, TUBB, SETD2, ATP7B, BMPER, TFDP2, GARNL3, TBCK, EYA3, APP, JPH3, SLC35A1, REEP1, SLC2A1, SORL1, SGCD, PDHX, TARS2, ARL3, SKI, ZFHX2, SLC6A1, NDUFA2, SDC3, CAMK2A, SLC1A2, UBAC2, DNAI1, CYTH1, B4GALNT1, PRKAR1A, EOGT, ATP7A, CTBP2, ARRDC3, PTCH2, CALN1, B9D1, CTNNB1, TBK1, RORA, GEMIN4, COG7, JAG1, MYO5A, FRG1, SYNGAP1, NT5C2, MYO6, GMNN, BCKDHA, IK, TMEM107, ZNF521, SNCB, TJP1, ATP6V1A, STAMBP, NDN, GABRG2, STS, ARMC9, TPX2, NBPF9, CYFIP2, FAS, BCAR3, PPP1R15B, ENO1, CRB2, EPG5, MFSD2A, SMARCC2, PRKDC, MPLKIP, LRRC58, ZNF333, ARPC4, ZFR, PSMD12, STIL, SNIP1, ATM, DTYMK, PDGFRB, KDM5B, DKK1, EIF2B4, NPHP1, ARHGAP21, RAB18, SEC11A

Column: final_pnc_supptables_bhad142.xlsx-Table_S14-Unnamed_229
Caption: HumanHap550 Genotyping BeadChip v1.1, Illumina HumanHap550 Genotyping BeadChip v3, and the Affymetrix AxiomExpress platform (**Supplementary Table 1**)  Click here for additional data file
Genes (94): ARHGEF7, ZNF766, LMNB1, KYNU, GNG5, SORL1, ARSG, BHLHE40, SLC25A22, PSAP, CAMK2B, AP4B1, GTF2IRD1, CPT2, PHACTR1, SLC4A1, MPC1, NDUFB5, SLC13A5, CEP152, PARN, MYH7, NHP2, VAC14, CACNA1A, CEP135, HSPD1, LARS1, TNFRSF11A, CKAP2L, RERE, ECT2, NGLY1, SMARCA4, NMD3, FAN1, TMEM237, CCDC141, AUH, ATAD5, MPLKIP, GAS7, CELF4, ZIC1, SPAST, CREBBP, SEMA3E, FLCN, ARSL, GTPBP2, NDUFV2, FASTKD2, ATP2B4, TCTN3, SETX, ATP2B3, CTNS, TMSB4X, TRIAP1, KY, FLAD1, WDR4, SEMA5A, HERC2, TSFM, ATP1A2, NDUFA2, TXNRD2, CTNNA2, TUBB, FTL, GCK, B9D1, BCKDHB, BLM, GBA2, CTNNA1, HIKESHI, CASK, SLU7, PPP2CA, MEIS1, TNFRSF21, SH2B1, AUTS2, KAT2A, MYD88, SPTLC2, PSME3IP1, ZNF638, ERGIC3, MTHFS, EIF2B3, ASNS

Column: final_pnc_supptables_bhad142.xlsx-Table_S14-Unnamed_230
Caption: HumanHap550 Genotyping BeadChip v1.1, Illumina HumanHap550 Genotyping BeadChip v3, and the Affymetrix AxiomExpress platform (**Supplementary Table 1**)  Click here for additional data file
Genes (93): TM9SF3, GPAA1, SETBP1, GPSM2, HERC1, NGLY1, ERLIN2, CNKSR2, TARDBP, NELL1, RAB3GAP1, NDUFAF6, HCN1, EMC1, TUBGCP6, KCTD17, MRPS34, GDPD1, DLG3, FUS, LYRM7, ATP1A3, LAMB2, TNS1, NDUFAF4, TRAPPC2L, SNAP25, SLC13A5, ATOSA, KCNAB2, SON, CCT5, NKX6-2, FOS, CEP41, NFE2L2, OSGEP, TRIM59, PRKAR1A, TBC1D23, NDN, SAT2, SMARCB1, PPP2R1A, ATF3, LETM1, EMC9, SOX10, ASPA, WDR26, CTSB, TRAK1, IFIH1, CHMP2B, ZNF664, MYO7A, ATP6V1F, FXN, LARS1, ZEB1, EED, PRKCG, ANKRD17, PPID, CRAT, BIN1, SCARB2, FLVCR2, EIF2B2, BMP2, CAMK2D, NUBPL, MTFMT, PLCG1, SLC1A3, ELN, CTNS, SPR, PHACTR1, WASHC3, SFXN4, NSD3, SLC1A4, COXFA4, NDUFA1, IBA57, SKI, SPRED1, UBE2T, ARIH1, PAX6, ATP7B, KIF1A

Column: final_pnc_supptables_bhad142.xlsx-Table_S14-Unnamed_231
Caption: HumanHap550 Genotyping BeadChip v1.1, Illumina HumanHap550 Genotyping BeadChip v3, and the Affymetrix AxiomExpress platform (**Supplementary Table 1**)  Click here for additional data file
Genes (94): NDP, POLR3A, ATP7A, POMT1, DOCK7, PARD6B, TNS3, ARPC5, FUS, EMC1, ATL3, SNCA, GFOD1, CTSF, SETD2, ARFGEF2, GPAA1, TRIM37, CDK5RAP2, SLC2A3, DHX30, SERAC1, APP, SHANK3, CHURC1, BCAS2, FOXP1, ESCO2, TRAK1, CSNK2A1, CACNA1C, PAFAH1B1, VPS13C, KMT2B, SGCE, CTNNA2, RORA, APOE, PHACTR1, SNX14, GTSE1, RERE, SUFU, B4GALNT1, SLC1A3, FAM120AOS, MYO9A, RNASET2, LDHD, GJA1, TBK1, ARL3, CAMK2N1, TMEM106B, LAP3, GCSH, TMEM50A, TENT5C, DIRAS2, GBA2, COPA, TTK, CTBP1, BCL6, GABRB2, BTBD19, NOTCH1, TNFRSF11A, LARGE1, RSPO2, SMARCC2, SPECC1, KCNAB2, ATP6V1A, EML1, ZZZ3, PLCH2, SMPD1, CTTNBP2NL, COASY, RPIA, GOSR2, ARVCF, FA2H, TCEAL8, CIAO2B, DMRTA2, ZFR, BRAT1, SLC16A2, ARG1, PIGW, SLC1A2, EIF2B5

Column: final_pnc_supptables_bhad142.xlsx-Table_S14-Unnamed_232
Caption: HumanHap550 Genotyping BeadChip v1.1, Illumina HumanHap550 Genotyping BeadChip v3, and the Affymetrix AxiomExpress platform (**Supplementary Table 1**)  Click here for additional data file
Genes (94): SLC5A5, NDUFAF6, BMPR1A, SLC1A4, YY1, DEPDC5, SNIP1, TRIB2, FAM89A, ATP7A, AP3B2, WDR73, TMEM138, ALG2, COPS8, CUEDC2, SLC1A3, TMEM107, LEPR, FAS, ATP6V0E1, DUOX1, ERMARD, GLB1L2, TARS2, FUS, DGKI, BNIP2, GTF2E2, SCAPER, CHMP2B, BCCIP, BMS1, ASS1, NDUFA1, PRKCG, DCHS1, NDUFA6, TYMS, SMARCB1, BTG2, LAPTM4B, FNBP4, LRSAM1, PLXND1, MKRN3, UFC1, SHANK3, PPP2R2B, CERS1, CACNA1D, RAB18, PSAP, SYNE1, UQCC3, PDE10A, GABRA4, POLR2D, ZMAT2, FUCA1, BMP4, BSCL2, CTSF, FARS2, CASK, VAC14, RRM2B, H2AZ2, ESPL1, MRPS34, RAB23, INS, SMARCE1, COASY, ASNS, NAE1, USP27X, PDCD10, CAMKK2, ARFGEF2, RNASEH1, UNC80, POLR3B, SETX, TPM4, AP4B1, WWOX, MTHFS, SETBP1, TIMM44, SLC6A17, WDFY3, TRIT1, ZIC2

Column: final_pnc_supptables_bhad142.xlsx-Table_S14-Unnamed_233
Caption: HumanHap550 Genotyping BeadChip v1.1, Illumina HumanHap550 Genotyping BeadChip v3, and the Affymetrix AxiomExpress platform (**Supplementary Table 1**)  Click here for additional data file
Genes (94): GFM1, ATM, NRAS, UFM1, BEND4, BANF1, MRNIP, CCDC141, DHX30, GJB1, PDCD4, SERPING1, TNKS2, ATP8B1, DARS1, CDK10, EPG5, NTRK2, SLC1A4, ZNF738, NT5C2, SNCB, B2M, EXOSC9, LDB3, KIF1B, BCL11B, VPS35, VAC14, OSGEP, FLCN, ATCAY, SLC13A5, ZC3HAV1, PRKCG, CAMKV, WDR26, SNCA, NEK1, NLRP3, FBN1, SETD2, BSCL2, MTHFD1, COASY, NDUFA9, ATP1A1, PDE10A, ZFR, ATP6AP2, GLS, GABRD, FANCM, SLC6A1, EED, MYRF, MAPK10, FAN1, AP1S2, ARL3, H2AX, OCLN, EIF4E2, GALT, SLC25A26, CIBAR1, TRAM1, ALDH7A1, TOB1, ADAT3, KCNJ6, DCAF8, FUCA1, SLC2A1, PSEN1, DKK3, SIK3, POLG, RORA, CHCHD10, ELN, IKBKG, THOC7, VIPAS39, TMEM138, PEX11B, UBB, GAD2, NKX6-2, POLR2J, LIFR, TBCK, DCHS1, HSD17B10

Column: final_pnc_supptables_bhad142.xlsx-Table_S14-Unnamed_234
Caption: HumanHap550 Genotyping BeadChip v1.1, Illumina HumanHap550 Genotyping BeadChip v3, and the Affymetrix AxiomExpress platform (**Supplementary Table 1**)  Click here for additional data file
Genes (93): B4GALNT1, SLC1A2, GBA2, GJB2, B3GALT1, ASAH1, SLC25A19, APP, SELENOI, WDR73, MAP2K2, SPAST, ITGA7, PTCH2, B2M, BMP3, IFRD1, RERE, SPTAN1, ATP7A, PPIG, FKBP9, FTL, OCLN, GMCL1, CEP164, IKBKG, GALC, UBE2C, SLC20A2, RAB18, APTX, ASPA, PAH, CTSD, YAP1, SLC2A1, LHFPL4, SMARCC2, NDUFA10, DDR1, SH2B1, ATXN7, TRMT1, BMPR1A, CTBP1, MED10, ZNF521, USP3, MST1, NRL, JAM2, STAC3, EDNRB, PDCD6, ARSA, ANKRD11, MACROH2A1, ELAVL4, GOLIM4, NONO, SGCE, DNASE1, SPG7, RAI1, WWOX, ZCCHC24, AP4B1, NDUFA2, SERAC1, ELN, SKI, GNAI1, BUB3, EZH2, GAMT, LPP, ATP6V1A, CCDC88A, MTFMT, PIEZO2, ATP1A2, PIGT, SOX9, XRCC2, NDUFA9, FLVCR1, RRM2B, CALR, TNRC6A, CAMTA1, CDK10, RAB3GAP1

Column: final_pnc_supptables_bhad142.xlsx-Table_S14-Unnamed_235
Caption: HumanHap550 Genotyping BeadChip v1.1, Illumina HumanHap550 Genotyping BeadChip v3, and the Affymetrix AxiomExpress platform (**Supplementary Table 1**)  Click here for additional data file
Genes (94): H2AZ1, MED25, FLNB, BAG3, FAM111A, ABCF1, GNPTAB, RAB18, ATP1A3, CACNA1H, SPTBN2, TDP1, IDS, IARS2, SYT14, NDUFAF6, SLC6A8, PEX26, EMX2, B9D1, GOLGA4, POLG, KIF1A, PRKRA, NPHP3, LINC02210-CRHR1, NDUFA10, SETX, TNFRSF11A, UBE2T, POLR3B, CAPRIN1, LYN, PRELID3B, REEP1, PHF6, CRAT, EML1, TRMT1, PRNP, STS, PPP3CA, PRPF8, NGLY1, CEP63, EIF2S3, AP3B1, SLC13A5, BRINP2, GPAA1, CREBBP, KYNU, PRKD3, MATR3, KMT2D, CAP1, APOOL, SMO, CHMP2B, NEB, SLC25A19, TOE1, B4GALNT1, CEP164, SOD1, BEX1, NRTN, ANOS1, NAGA, COQ2, MTHFR, NEUROD2, DDX24, ANKRD11, FUS, GPM6B, PC, SOX11, TBC1D23, ZNF592, PDLIM5, ALG3, CACNA2D1, COASY, GNAO1, LNPK, TDP2, TARS2, TCTN3, CEP57, ZNF22, ESD, SPAST, TBR1

Column: final_pnc_supptables_bhad142.xlsx-Table_S14-Unnamed_236
Caption: HumanHap550 Genotyping BeadChip v1.1, Illumina HumanHap550 Genotyping BeadChip v3, and the Affymetrix AxiomExpress platform (**Supplementary Table 1**)  Click here for additional data file
Genes (94): AFG2A, SLC39A14, CARD10, MPLKIP, ATP7B, PIEZO2, ABCF1, ATP6V1A, KISS1R, PIGT, NOTCH3, COASY, PUS3, HTT, CACNA1G, EOMES, DOCK7, FLOT2, PRICKLE1, PHF6, MFSD8, SMARCE1, NF1, NUP160, ATP1A3, SLC25A12, CCDC88A, DLD, ETHE1, SLC6A8, NKX6-2, MYO5A, ADNP, POMGNT2, PABIR2, NAGLU, PEX3, PEA15, FANCM, YWHAE, FUZ, H3-3A, ACD, ADAM22, MGME1, ARG1, SUCLG1, UQCRQ, EEF1A2, ARHGAP42, SLC1A2, ASCL1, ANKHD1-EIF4EBP3, RLIM, PIGV, CAPNS1, FAM161A, LRSAM1, MAML2, CTNNB1, PTCH1, COX6A1, MORC2, PACS1, GNB4, ELN, ERLIN1, BBIP1, GPRASP3, BTBD7, GALT, MAP2K1, SNAP25, COXFA4, SUFU, ARSA, GPBP1L1, TBC1D23, ZBTB11, LARP7, WWOX, IBA57, SNCA, RANBP1, MAPK1, CYFIP2, CYP27A1, BGN, BCR, UHRF1, OCLN, DPEP2, MTTP, TPK1

Column: final_pnc_supptables_bhad142.xlsx-Table_S14-Unnamed_237
Caption: HumanHap550 Genotyping BeadChip v1.1, Illumina HumanHap550 Genotyping BeadChip v3, and the Affymetrix AxiomExpress platform (**Supplementary Table 1**)  Click here for additional data file
Genes (96): POLR3B, SLC1A3, BUD31, SLC5A5, EPCAM, MAP3K1, PRKDC, DDX6, ATP6V0A2, CSF1R, FAN1, NDUFA13, AUH, EPHB2, GOLGA3, BHLHE40, PRDM16, NUBPL, NECAP1, KIF1A, PPP2R5D, GPAA1, FUS, RPL34, CNTNAP1, ATP1A3, SMARCA4, PHACTR2, CASP10, VPS11, USP1, KANSL1, CYFIP2, NDUFA6, CDK13, CBLN4, IDUA, GNPTAB, KIF1B, SUCLA2, CTSF, NHP2, LNPK, DNAJC2, DUS2, MEIOB, UFM1, DCHS1, CAMK2A, YWHAG, TMEM106B, SNCA, ARSL, ATP1A2, SUFU, SPG7, CTSD, BRCA1, COX6A1, MBD5, FOXK1, TMEM209, FRMD8, GINM1, BCHE, NIPA1, AP3M1, DDHD1, NF1, MTR, EIF4G1, DYNC1LI2, HAUS6, PIMREG, ATF6, LRRTM4, RNASEH1, FOXP1, DCTN1, H3-3B, BHLHE22, FUZ, ERMARD, PTEN, HBA1, CA2, CEBPZ, NTNG1, ATP1A1, SPAST, RNF113A, CEP152, KIF1C, PEX26, NKX6-2, PPP3CA

Column: final_pnc_supptables_bhad142.xlsx-Table_S14-Unnamed_238
Caption: HumanHap550 Genotyping BeadChip v1.1, Illumina HumanHap550 Genotyping BeadChip v3, and the Affymetrix AxiomExpress platform (**Supplementary Table 1**)  Click here for additional data file
Genes (95): IQSEC2, POMGNT2, CAMSAP1, CAMK2B, SLC6A1, CDK14, CADM4, COG8, SLC6A9, RUMY4, SETD2, PEX11B, PON2, ARG1, FADD, CNTNAP1, NT5C2, STAG2, TMTC3, MRPS34, KCNT2, KIAA0586, HAUS8, BCR, BICD1, RSPO2, SKI, BCOR, CTNNA2, ERMARD, YWHAE, GBA2, CYFIP2, CCDC88A, RTEL1, WWOX, PINK1, KIFBP, PDE8B, SLC2A1, UBE2T, SLC1A4, AP4M1, GOLT1B, FUT8, WEE1, ANKRD11, PNPLA6, OCLN, GFM1, RERE, APBB2, DNM1L, PPP3CA, MIA3, SLC25A15, CTBP1, MIER1, PNP, PPT1, LMBRD1, MAP3K11, CSPP1, TPM4, SPR, COPB1, MTOR, CHMP2B, MBD5, SLC6A8, GGH, GOLGA3, BCS1L, HERC2, PCBP2, MAPK10, SORL1, GALNT18, GAMT, HBA2, POMGNT1, TPRKB, COASY, H3-5, CBR4, CAST, MAPK1, BTG2, MAP1A, EMC1, ATP7B, AP4B1, TRIT1, NTNG1, FBLN1

Column: final_pnc_supptables_bhad142.xlsx-Table_S14-Unnamed_239
Caption: HumanHap550 Genotyping BeadChip v1.1, Illumina HumanHap550 Genotyping BeadChip v3, and the Affymetrix AxiomExpress platform (**Supplementary Table 1**)  Click here for additional data file
Genes (93): STXBP1, SLC39A14, KDSR, PNRC2, JPH3, PSEN2, IGF2, HCN1, NDUFS1, FDFT1, TRAK1, LMNA, ZIC2, HDGFL3, GPAA1, SUCLA2, WDR73, GCLM, TBC1D23, G6PC3, FLCN, NDUFAF3, HIRIP3, SLC3A1, CDK10, MPPED1, BCS1L, DCAF5, PPP2CA, WDR26, PET100, NPC1, LIPT1, WWOX, ATAD1, TDP1, TRAPPC2L, CHCHD10, NEB, CTSD, CYP27A1, YWHAG, MAPK10, SACK1D, POMGNT1, SMARCB1, ATP1A1, GPD1L, MAP2K2, TBK1, WDR4, ZIC1, BRAF, UQCRQ, UNC80, INTU, SELENOI, AP4E1, TPK1, CCBE1, SPG7, MYO9A, PLK4, GMFB, CNP, SNCAIP, FAS, TTC17, C14orf119, APC, HERC1, CCT5, ZNG1A, CILK1, ANKRD11, NADK2, GFM1, CEP164, RFXANK, TYMP, PPP4R2, GEMIN4, SUFU, CHML, DUSP1, PPP2CB, SOS1, SLC6A1, MAST4, DAB1, HMGCS1, CCL2, LYSMD1

Column: final_pnc_supptables_bhad142.xlsx-Table_S14-Unnamed_240
Caption: HumanHap550 Genotyping BeadChip v1.1, Illumina HumanHap550 Genotyping BeadChip v3, and the Affymetrix AxiomExpress platform (**Supplementary Table 1**)  Click here for additional data file
Genes (91): ARVCF, PPT1, ZNG1B, TDP2, SMARCA4, SLC6A8, NDUFS2, FUS, MCC, GJA1, BRCA2, SPTAN1, PIGV, FRMD4A, EGR1, PRKD1, MUC1, GALC, SLC20A2, COPS5, CTSH, CDC42, ZBTB11, KDM1A, SPTBN4, ARSB, TMEM106B, USP16, STAMBP, ATP6V0A2, HIPK1, CCNL1, SHANK3, ZNF217, WWOX, COMMD1, CILK1, BAG3, CCDC141, BSDC1, NDUFA12, FLCN, PNPO, FANCD2, ATP5ME, FRMPD4, H1-1, MTRR, YBX1, NDUFB8, FLRT3, EGR2, MCTP2, IFT57, EPCAM, GBA1, DHX30, FBXO11, ASL, ATP1A3, SLC1A2, CNOT6L, PREX2, TMPRSS6, NDUFA9, C1orf54, GPD2, TLR4, SLC16A2, VAC14, GALT, NPHP1, ATP8A2, GPATCH2, RNASEH1, TBL2, ARCN1, MPDZ, ATP6V1E1, INPP5K, SOS2, MAP2K1, NAPB, COQ2, COL9A1, AP4B1, ATRX, CSF1R, NME1, XPR1, TDP1

Column: final_pnc_supptables_bhad142.xlsx-Table_S14-Unnamed_241
Caption: HumanHap550 Genotyping BeadChip v1.1, Illumina HumanHap550 Genotyping BeadChip v3, and the Affymetrix AxiomExpress platform (**Supplementary Table 1**)  Click here for additional data file
Genes (92): SORL1, GIGYF2, SLC1A3, SLC16A2, CNNM2, SMS, CD164, TMEM106B, ATP1A3, INF2, ZNF592, CACNA1A, HTT, PAQR6, MMUT, ARL3, AGPAT2, SPG7, DCX, ZWINT, BSN, DDRGK1, GSTM2, RNASEH1, STX16, HELLS, CDH23, NDUFA10, BRAT1, PEX26, PPT1, FBXO11, EPG5, DPM1, B4GALNT1, NDUFS3, CPLX1, SMARCB1, SUFU, POLR1C, GPIHBP1, TRAK1, NBAS, SLC2A1, FOXP4, CTDP1, SMARCC2, EFTUD2, KIF1A, LTAP1, TOE1, FANCM, NTRK2, AP4B1, ATP5F1E, HNRNPA3, LYRM7, SNCA, PPP2R1A, PRDM16, JRK, ECHS1, ABCA5, CSNK2A1, EIF2S2, LRSAM1, USP42, MAP2K2, SLC39A4, INPP5K, RAI1, CTSK, FRS2, DAG1, PROKR2, CA2, PSEN1, CEP57, PSAP, FAM111A, MCFD2, POLR1D, H1-5, BUB3, COPS5, SYNJ1, TMEM127, GNS, TCTN2, GJB6, MCTP2, FGFRL1

Column: final_pnc_supptables_bhad142.xlsx-Table_S14-Unnamed_242
Caption: HumanHap550 Genotyping BeadChip v1.1, Illumina HumanHap550 Genotyping BeadChip v3, and the Affymetrix AxiomExpress platform (**Supplementary Table 1**)  Click here for additional data file
Genes (92): PUS3, GBA2, GABRB2, CYFIP2, FGFRL1, DOCK10, SPG7, SLC13A5, ROR2, PCNX3, SLC39A4, EIF5A, GALT, SETD2, ZNG1E, SUCLG1, TGFBR2, MATR3, NBN, MYO5A, YME1L1, PTAR1, NONO, MLH3, PACS1, SNRPB, CCDC174, MTM1, EEF1A2, GPX4, MLEC, GPM6A, CTCF, ZEB2, CCT5, ARF1, FARS2, CD55, NT5C2, DHX30, PDZD4, SHOC2, IER3IP1, AHI1, ALS2, H1-2, MFSD8, KIF1B, KANSL1, WDR45, STX16, BZW2, ST3GAL5, CTSK, PPP1CB, ARL6IP1, CSPP1, SON, NUCB2, PHGDH, FLCN, SIX5, COPS6, BBS12, KIF5B, SNCA, SPTLC1, FBXO5, MYH14, NFASC, LRSAM1, SFXN4, CALCOCO2, OCLN, GLI3, SNRNP200, RPL30, RNASEH1, PUM1, TRAPPC12, SLC1A4, ERAP1, COX8A, CEP164, HNRNPR, MIA3, WBP4, CDC37, ID2, MACF1, NDUFS1, SNRPN

Column: final_pnc_supptables_bhad142.xlsx-Table_S14-Unnamed_243
Caption: HumanHap550 Genotyping BeadChip v1.1, Illumina HumanHap550 Genotyping BeadChip v3, and the Affymetrix AxiomExpress platform (**Supplementary Table 1**)  Click here for additional data file
Genes (93): CDK5, ZNF592, CDK5RAP2, CALCRL, CLK1, BAZ1B, GCH1, GPC2, OGDH, NMB, OCLN, MRFAP1, PTPRG, FARS2, NPC2, H1-3, ZBTB24, KIF1B, CTNNA2, ST3GAL5, NECAP1, ARG1, CACNA1C, DNAJC3, ALS2, CHMP1B, SNRPN, MYO9A, SUCLA2, GPX7, NDUFV1, PGK1, AUH, NKX6-2, GABRB1, PRKCG, SLC25A19, GPR12, SLC19A3, POLG2, CSPP1, PSEN2, AFG2A, CYFIP2, NFIA, MPLKIP, SLC19A2, USP11, TRIM32, CCDC66, FIGN, PHACTR1, CDK10, NDUFS2, LIPT1, CD81, YME1L1, STAG2, APTX, MPPED2, SPTBN2, FRMD4A, ASAH1, ARCN1, EMSY, PUS3, WDR26, EPG5, ZNF335, NFASC, TBK1, NDUFAF4, TDP1, ALDH4A1, COX6A1, PACS1, SEC24C, KYNU, CASK, CTSD, SMARCC2, ZBTB20, GAMT, PGM2L1, GNG12, PPP2R2A, TRIM37, IFNAR1, GABRD, ELMO2, NCF2, IBTK, SLC18A2

Column: final_pnc_supptables_bhad142.xlsx-Table_S14-Unnamed_244
Caption: HumanHap550 Genotyping BeadChip v1.1, Illumina HumanHap550 Genotyping BeadChip v3, and the Affymetrix AxiomExpress platform (**Supplementary Table 1**)  Click here for additional data file
Genes (92): TBL2, ATL3, FOXM1, NAGS, AIFM1, PTPRM, ZFX, CDK6, ACD, GCK, NFE2L2, RTEL1, VAC14, SMARCE1, RNASEH1, SEMA5A, GAN, ZFYVE21, EMC1, UBE2T, PLK4, GPR22, RPIA, CRX, CASK, JMJD1C, KIF1A, DPM2, AP3D1, AACS, SLC18A2, NCBP2, CCNL2, IQSEC2, KCTD15, TARDBP, CCDC171, COPS2, TDP2, ASNS, ASAH1, ZFYVE26, SPTBN2, KLHL15, SPG11, ATIC, CTSD, MT1E, SLX4, C14orf132, FNTA, SCD, ATP2B3, RERE, DPY30, GRAMD2B, COX7B, CALD1, GPX8, NPC2, SIK1, FXR1, HCCS, MACF1, ABHD12, LYRM7, COG8, FARS2, SUOX, CD83, GFPT1, ARSG, SOX10, OTUD6B, ATP8A2, PHACTR3, GPRC5B, APTX, STAG2, CACNA1D, CPAP, MCTP2, PPP2R2B, SLC1A2, SUFU, BCKDHA, BCR, STAMBP, H3C2, LIPT1, IST1, TGFB1

Column: final_pnc_supptables_bhad142.xlsx-Table_S14-Unnamed_245
Caption: HumanHap550 Genotyping BeadChip v1.1, Illumina HumanHap550 Genotyping BeadChip v3, and the Affymetrix AxiomExpress platform (**Supplementary Table 1**)  Click here for additional data file
Genes (93): EP300, CDC40, SLC1A3, ATRX, NCF4, CDC42, RAB3GAP1, H3C3, CNKSR2, SLC6A1, ZNF148, NPAS3, CSTB, PEX26, DNAJC3, PRNP, ATM, CACNA1E, CCDC91, GPR27, TBL2, CYP2U1, NDUFB3, TRAPPC2L, MTFMT, SLC3A1, NPHP3, FTL, QRICH1, GSTK1, B3GAT3, IQSEC2, SPR, MT1X, TUBGCP6, LARGE1, SOX2, PLK4, CYP27A1, CD99, ATP6V1A, NAGA, GCK, ZIC1, FARS2, KLC2, TK2, ACTL6A, GFM1, NDUFS3, ASPA, INPP5K, SPG11, C2CD5, CRB1, PRDM16, KIF1A, WDPCP, MSH6, NDUFS4, ZNF335, TSPYL1, UFM1, AASS, VAC14, SQSTM1, REST, APC, RPL23A, ARVCF, MEGF10, ASNS, ITM2C, TENM1, ARL3, CTBP1, FOXP1, MTHFR, TECPR2, AP4B1, OCRL, SLX4, PRKAR1B, MYO5A, SMARCE1, AFG2A, CEP57, FOXN4, NOTCH3, FOS, WWOX, KALRN, CALR

Column: final_pnc_supptables_bhad142.xlsx-Table_S14-Unnamed_246
Caption: HumanHap550 Genotyping BeadChip v1.1, Illumina HumanHap550 Genotyping BeadChip v3, and the Affymetrix AxiomExpress platform (**Supplementary Table 1**)  Click here for additional data file
Genes (92): YIF1A, NGLY1, PRKCG, NDP, QKI, ATP6AP2, ACD, SLC25A20, CHMP2B, SLC25A22, CAP1, PALB2, ABHD12, LINS1, CDC42SE1, SNRPN, BCKDHB, KLC2, BTD, GAA, GSPT1, STAG2, LDHB, PIEZO2, ARG1, INPP5K, ADCY3, CPLX1, ZNF521, RPE65, ZNF365, RAI1, H4C3, STAT3, RFTN2, BDNF, MT2A, CUX1, EYA3, CYP2U1, SLC9A1, LRSAM1, STAMBP, KIF1A, DCC, WASHC5, TBK1, CDK13, SLC2A1, CNKSR2, COX10, HAMP, FOSB, PDE8B, GPR37, PACS1, BCS1L, RNASET2, PRDM16, AUH, HDAC9, UNC80, G2E3, SHMT2, TMEM240, MAP1A, EIF2S3, KITLG, RNF113A, CACNA2D1, YME1L1, CCP110, TBC1D23, SYT2, SOX3, FRMPD4, FGF17, PAFAH1B1, CUTA, TP53, ARMC9, GSTO1, AP4S1, ZFR, EP300, CA4, MYH3, FARS2, CYFIP2, ARL3, RPS3A, UBAC2

Column: final_pnc_supptables_bhad142.xlsx-Table_S14-Unnamed_247
Caption: HumanHap550 Genotyping BeadChip v1.1, Illumina HumanHap550 Genotyping BeadChip v3, and the Affymetrix AxiomExpress platform (**Supplementary Table 1**)  Click here for additional data file
Genes (88): PIGG, LIMA1, HEG1, PDE10A, RGL1, CAV1, RNF113A, MAP1LC3B, HJURP, OTUD6B, SOX2, PLK4, SLC25A1, RAI1, CRBN, CXCR4, CDKN1A, PRR18, SNRNP200, LYSMD1, CWF19L1, RAB18, MYO5A, CAD, PSEN1, CCND1, CRB2, FTH1, FRMD4A, ITPR1, PNP, BRD2, ALDH7A1, MBD5, NECAP1, LEPROTL1, POLR3B, TTC19, GBA1, GPBP1L1, NDUFB8, USP8, RERE, SGPL1, COX15, GSTO2, DNAJC3, CPLX1, KIF1A, CAST, NDUFV1, SLC20A2, PHF6, MSH2, ASS1, ARMC9, ZNF664, SNAP25, CALCOCO1, NUS1, DDX27, SQSTM1, RTEL1, KIF1B, CCPG1, MLH3, SLC1A4, CSPP1, SMO, CEP63, GPRIN3, ADD3, G3BP1, IQCB1, VPS13D, NADK2, ZFR, RAB8A, SIPA1, SLC2A3, SLC2A1, ATP6V1B2, SMAD4, TRAK1, WDR45B, CEP104, PINK1, ATP2B3

Column: final_pnc_supptables_bhad142.xlsx-Table_S14-Unnamed_248
Caption: HumanHap550 Genotyping BeadChip v1.1, Illumina HumanHap550 Genotyping BeadChip v3, and the Affymetrix AxiomExpress platform (**Supplementary Table 1**)  Click here for additional data file
Genes (91): RUBCN, MASP1, MYO7A, NFIX, SETD2, SLC4A1, EPM2AIP1, ASNS, GSTP1, HESX1, PUM1, ZIC2, CCNK, PEX11B, DHX30, ZFYVE26, GRIA2, ARSA, WDR19, CHD7, GJC2, SLC7A7, PRR36, PTEN, BCL2, NDUFS8, AUH, SPTAN1, LETM1, WDR45, VPS53, SURF1, SORL1, IGBP1, NDUFA6, MYO1E, RAB23, ARCN1, CDK10, STAC3, COX15, RHOJ, CEP135, VRK2, ASL, ATP2B3, PRNP, IGHMBP2, VPS13B, TMEM106B, HIPK2, DAPK1, CAV1, SNTG1, CEP152, KIF1C, RUSC2, VPS11, HMGB1, KITLG, DCHS1, RPL28, ADRM1, MSH2, CAMK4, SOD1, SPTBN2, PID1, TRAPPC2L, RERE, GLTP, GABPB1, PLOD3, GTPBP2, CDH23, NDE1, TCTN2, GATM, SPG7, PRODH, CCSAP, ZFR, SLC25A1, RPIA, CEBPB, PLK4, NUP214, DAB1, EIF3F, CA8, LRCH2

Column: final_pnc_supptables_bhad142.xlsx-Table_S14-Unnamed_249
Caption: HumanHap550 Genotyping BeadChip v1.1, Illumina HumanHap550 Genotyping BeadChip v3, and the Affymetrix AxiomExpress platform (**Supplementary Table 1**)  Click here for additional data file
Genes (90): SPTBN2, TRAK1, SYNGAP1, FTL, TDP2, NPC1, PRPS1, CEP41, SEMA3E, GPR88, DCAF7, WDR73, DPM1, EAF1, NRAS, SLC25A12, PSEN2, H2AC6, STAG2, MVK, EPG5, SETD2, GABRB2, IER3IP1, BTK, MGA, COQ2, ZNF335, CAV2, CAP2, TBK1, PRKDC, IQSEC2, RTEL1, FASTKD2, NDUFS4, CHD7, EXOC1, MYO6, RPL10, CTNS, GAPDH, ERMARD, HNRNPA1, HMGB2, OTUD6B, NDUFA9, SLX4, LARP7, GRIK2, ALDH16A1, SETBP1, AKAP6, SS18, LTN1, ATP6V1E1, RAI1, ATP2B3, CHST14, PRX, PIEZO2, SLC5A5, AP5Z1, FGFRL1, PIK3R5, NFASC, NDN, POLR2J3, DKC1, LIPT1, TRAPPC2L, GTPBP2, ALG13, SNIP1, S1PR1, NDUFV2, KIAA0586, SPG11, PTCH2, ERAP1, LITAF, GOLGA2, CEBPD, GABRD, ATP1A1, TWNK, MGME1, BCAP31, PTN, PTPRZ1

Column: final_pnc_supptables_bhad142.xlsx-Table_S14-Unnamed_250
Caption: HumanHap550 Genotyping BeadChip v1.1, Illumina HumanHap550 Genotyping BeadChip v3, and the Affymetrix AxiomExpress platform (**Supplementary Table 1**)  Click here for additional data file
Genes (89): CTNNA2, SEMA5A, FUS, DNTTIP2, FAM177A1, NAGLU, ZSWIM6, RLBP1, NUS1, ZFYVE26, SUCLA2, CTSF, ATP6V0A2, NDUFAF4, NDP, FGF17, HTT, MID1, BSCL2, CFLAR, NDUFS1, SETD2, GHR, UBE2A, NPHP1, MYO9A, CNOT6L, STS, CNKSR2, ACD, ZNF335, GRIK3, TARS1, RTEL1, HMGB3, RHOBTB2, MMACHC, SYNGAP1, MKRN3, GABRA3, MTFMT, POLR3B, UNC13A, TBK1, SEPSECS, AFG2A, CAMK2A, SOX11, TBL2, GABRB3, HHAT, NDUFB5, SAT1, ANKRD11, CASK, ASPA, SON, NFASC, LTN1, SLX4, FASTKD2, BRINP2, MEF2A, C2CD3, CCDC80, MYO7A, PPP2R2B, CD200, PRNP, DCHS1, GTF2IRD2B, HELLS, CHAMP1, HSP90AB1, GEN1, OPA3, ATP1A2, NEK6, SLC6A1, DNAJC6, JRK, ABCC6, NDUFA2, PEX26, NAGA, ALG8, DHX30, NFKB2, SLC33A1

Column: final_pnc_supptables_bhad142.xlsx-Table_S14-Unnamed_251
Caption: HumanHap550 Genotyping BeadChip v1.1, Illumina HumanHap550 Genotyping BeadChip v3, and the Affymetrix AxiomExpress platform (**Supplementary Table 1**)  Click here for additional data file
Genes (89): MRPL33, NEFH, DST, TANGO2, GRHL3, TMEM237, NDUFS2, CCDC88A, FAN1, SETD6, SAMHD1, PRKDC, FUCA1, NDUFA1, NUP133, DCTN1, MAP3K20, KCNJ13, BMP1, SOD1, RTP5, FLVCR2, POLR3B, MAGI1, AMOTL2, VPS13C, ALG13, GKAP1, CD2AP, SCAF11, MGME1, HMGN2, ZSWIM6, CBS, ALS2, ATP6V1A, B4GALNT1, TSPAN7, SIK1, CPLX1, DARS1, HDAC8, PRODH, CD47, CEP63, XPO1, ZNF335, TSC22D2, RFWD3, NDUFS8, COXFA4, ARF1, TPK1, MCTP2, UNC80, KIF1C, MTFMT, CACNA1A, ATRX, PLK4, MTM1, CAMK2B, SCARB2, GRIN2B, CWF19L1, ADAM22, EIF2B4, ILKAP, NDUFV3, RERE, MTTP, GTF3C6, PDPN, IL10, VAC14, COQ2, NUS1, FAU, CLN8, PIGT, CBFA2T2, SBF2, SPR, RNASET2, LARGE1, DKK1, ATAD2B, BCAP31, PIEZO2
